Source: Rummagene, which extracts columns of genes from supplementary tables. Genes are given as human symbols even where the study used another organism, and not in the table's order.

Genes (958): S100A13, UROD, LRRC34, IL32, HMGN4, S1PR5, HSPE1, ZNF730, VSTM2B, OTUD6B, MEX3A, ATP23, DMAC1, RAET1G, RPL37, MNS1, COX7A2, NDUFS5, PRPF39, VPS29, AKAP13, ADORA2B, ANAPC10, LUM, CFD, MNAT1, CCDC181, GPC5, NKX2-1, MAD2L1, RAB38, TMEM128, POLR2K, RPL13A, ARL6IP6, PGF, IFIT1, GREB1L, AMBN, ACTBL2, DSC3, ZFAND6, ERCC6, ANKRD13D, APOE, FSCN1, CRABP2, MRC2, MRAP2, POLE2, ZFAND1, PSMA6, PIMREG, PDCD10, IFRD1, GDPD1, DOT1L, HES7, MRPL1, NIPSNAP2, NMRK1, MED30, CAPZA2, ISG15, TMEM126B, MPZL2, CCDC74A, FICD, TMEM14A, COMTD1, BET1, SPON1, KCNG1, LMO2, GEMIN6, EEF1E1, CRIP3, PHACTR1, PARVA, ARRDC3, SLC25A29, FXYD1, RCOR2, TNC, NDUFB3, ZBTB43, PDE1A, GPSM1, SPINK2, DUSP9, PIGP, PPFIA3, RPS7, PER2, DNPH1, LAMP1, OXLD1, GBF1, RPS17, TM2D1, ADGRB1, ARL14EP, TRAPPC6A, PFDN4, LRRC4, ABCG1, RABGGTB, ANKRD49, SPTAN1, IFT20, TATDN1, CMC4, LPP, SELENOH, RPL39, TTC32, TATDN3, KLRC3, PRPF40B, MB21D2, HPGD, MACROD1, NUDT12, MDK, GAS6, TZMP1, ANKRD29, GIN1, ARHGDIG, CDH1, ITGB3BP, IL18, TNNI3, TMEFF1, PPIE, FLNA, LRRCC1, RND2, SPRY4, LMO1, DHCR24, SH3BGR, ERMARD, CDKN2A, TXNDC9, LGR5, SNORC, HOXC4, MRPL33, AMN1, NFYB, RPL39L, RPL36A, ARGLU1, PSMC6, MYH9, ICAM5, TRIM62, CCNC, ZBTB37, CASTOR2, BAALC, INSM1, STUM, CDK10, UTP20, SENP7, POLR3G, BCHE, MED31, AP1AR, RNASE4, PIGY, SELENBP1, IBA57, SHISA2, ATP6V1G2, TMPPE, DISP1, BOLA2, SMIM8, SLC7A8, PPP1R14A, DNAJC12, RARB, CCDC169, FKBP7, MRPL13, PRDM5, PPP2R2C, DYNC2LI1, TMEM165, RPL35, DDB2, RPS23, EPHA8, MPZL3, CLK2, C2CD4A, CDPF1, COA5, CCN1, MYB, GPR85, MAP3K9, GPR160, CDH3, BOLA1, PLA2G7, PADI2, ANKRA2, B2M, CNPY2, CFAP69, LOC102724560, RSAD1, CCBE1, AAK1, CA11, H3C4, PIP5K1C, RPA3, NFATC4, TCF24, SRCAP, ZNF181, DGKH, VSTM2L, EMC6, TMEM258, ETV4, ATP6V1G1, IGFBP6, NDUFB6, PMAIP1, NIFK, TRIAP1, WNT10B, PTPN14, NDRG1, CFAP300, COPS2, DNAJC24, ZNF354A, MNX1, CRLS1, GLRX, CYP26A1, DNAJC19, FKBP3, TMT1A, KLF15, SYDE1, PLAT, STMN3, COX6A1, EIF3E, FLT1, RBP7, BOLA2B, WFS1, TPPP3, ZNF407, CDK3, MRPL50, FUOM, SLIT2, NTHL1, NDUFAF7, HCFC1, PCDH9, PLA2G4A, FKBP1B, PRDX5, KIF17, SYCP2L, KLHDC9, RPS21, FBXO4, NIPSNAP3B, NDUFB7, BTG3, MSI1, NDUFA5, NFE2L3, AP5S1, UQCRB, NSMCE2, COA1, ITGAE, FAT4, IL15RA, HAUS1, ASGR1, NPRL2, COX7C, CHRD, TUBE1, CLPSL2, UQCR11, TCEAL1, PARPBP, RCN2, PPOX, LPCAT4, PALM, FNIP2, ALKAL1, GATA6, LOC102723996, METTL18, FUNDC1, SPINT2, ATP5F1C, GOLGA8B, CIAO2A, FAM131C, CLK1, LGI1, RPL21, HAGHL, MAP1A, TMSB15A, CDRT4, INTS6L, UQCC6, SLC13A4, EIF4A2, PET100, PBK, TMEM74B, TRPM4, MTLN, RAD51AP1, METRN, NDUFAF5, TTC33, ZC3H12A, COMMD8, MRPS17, RPL9, MTERF3, KRCC1, ELL3, PRTG, EIF4EBP2, NUDCD2, MPLKIP, NAA38, KLHL41, CD58, PSMA4, UBE2E1, RTN4RL1, AGER, CLK4, BATF3, DTX3L, NRP1, ARRDC4, ZNG1F, GK, PAPLN, TMSB15B, RPS29, SMIM19, CCNL2, ADAP1, CCDC78, PCDH7, PDIA2, SLC30A1, PROCR, RMDN1, NME5, ZNF302, FAM234A, MMD, MYOM2, CDK1, RBM24, FAM229B, RIPK1, IFI6, RPL22L1, MLF1, JAG2, SNRPE, B4GALNT4, ATP5MK, HMGB2, RPS27A, TMEM121, GTPBP2, IL12A, FBXO2, PYURF, WTIP, KCNC3, VBP1, SLC35A1, MIDN, RPRM, RPL30, LATS2, COL12A1, ARHGEF6, ATP5MJ, C18orf54, CREBBP, DBI, DLG4, LRRC69, SDHAF4, SOCS2, SDHAF3, RAC3, CLYBL, VASN, TXLNB, RPL17-C18orf32, DCPH1, RLN2, GDPD3, WNT3, VSNL1, IFT57, QSER1, FGFR1OP2, SETBP1, PLEC, PTS, SHOX2, ANKRD50, ENO3, COX7B, NFAT5, CLSPN, DOC2A, UPP1, EFCAB7, LARP7, VPS37D, RAVER1, FOXN4, KCNK1, RGS14, SMPD1, RPS3A, DOK1, PTRH2, NOTCH2, PPP1R1A, KLHL17, TAS2R30, NTS, RPS9, MRPS33, CCDC126, ANKRD1, FAM222A, SH2D5, TAC1, APOO, ZNF467, OSTN, ZRANB2, RBM15, LY6G6D, THUMPD2, FIGN, OSGIN1, CTSA, RWDD3, RTN1, CASP3, KATNBL1, SCUBE1, FKBP10, KMT2D, TRIM47, TMEM161B, SULT2B1, H4C11, TCEAL9, SPNS1, UQCC5, PSG4, MT2A, EFNA1, DDIT3, BST2, ZNF124, CRIM1, ARHGEF25, FASTKD1, UNC5C, ACTR6, DPM1, RPL7, CCN2, DNAH14, EPHA7, MAPK7, DNAAF4, PXDC1, THAP8, EDA2R, EP300, PRRX1, SCOC, RPS25, CRBN, CXCL1, C12orf60, CXCL8, SLC39A10, EML2, STEAP1, MRPL36, RWDD1, TMEM14B, TNFRSF25, RPS15A, GGH, GSTA4, SVEP1, MCEE, MRPS28, MRPL32, SSH3, ADAMTS10, ATP5MG, TMCO6, EAF2, MYOF, GNG11, NDUFAF4, HEG1, MARVELD3, NEFL, FOXD4, CSRP1, PYCR1, MAPK12, CPA4, NT5C, TMEM100, RSRP1, RGCC, CDKN3, CEP70, ZNHIT3, RHBDL3, CORO6, TSC22D3, PFDN5, IER3, TPT1, PPP1R35, ZNF628, C8orf88, MATK, NPPC, ZNF83, STON1, DYNLT2B, SEC61G, COX16, HFM1, NDUFAF2, CFAP68, RPS12, NGDN, COX6C, METTL3, ABCC6, RBM39, WWC2, CDKN2B, ID2, CENPQ, HLA-DQA1, CETN3, BOC, RGS16, TCEAL8, KGD4, TIMM8B, DEPTOR, FNTB, TMEM267, CEBPB, ZNF692, SLC38A6, HMGN5, PLAC1, CALM2, MRPS18C, FEZ1, ABAT, NDUFA7, RPL23, OXSM, GTF2H5, RSL24D1, GRTP1, PPIL3, OXR1, RINL, LXN, RILPL1, ZFHX4, TMEM255A, SERF1B, PTPN21, GKAP1, TET3, RNFT1, RPL26, B9D1, MGAT3, RPS27, SLIRP, KCNQ2, SMIM30, LRRC40, CCDC66, BDH2, SLC39A4, RBP1, NEU1, RPL26L1, RPS24, DIPK1B, MUTYH, CBS, TMA7, SMIM26, PCMTD1, SAT1, RPS10, LPAR6, ETFRF1, TMEM243, COXFA4, TSC22D2, COX5B, NDUFB1, GBA1, PRR12, NUP37, LARGE2, RBIS, CPT1B, ZNF354B, PGGHG, AMOTL2, TNRC6C, SLC35D3, FIS1, MZT1, CIBAR1, CMC1, MRPS23, SHISA3, HMMR, HOXD12, COMMD3-BMI1, CNIH4, RPL34, SLC38A7, CENPK, GSTO2, GALNT12, C1orf54, YEATS4, GLS, COX17, ADAMTS15, NUDCD1, TVP23B, ACOT13, SYTL1, ZFYVE26, GGT1, IGFBP5, SYT17, MGARP, FAM216A, CGRRF1, ZNF385C, RILP, ETV5, DICER1, RHOBTB2, H2AC16, SMAD7, RPS14, PKIB, STMND1, GEMIN2, UBE2L6, HINT2, RFX1, HIGD1A, LSM5, USP9X, RPL27, BRSK1, DEPP1, SPA17, MAP1S, KCNJ4, FBXL18, HMOX1, SPHK1, PLBD2, CHAC2, KLRC2, SF3B6, IFT25, SREBF1, HINT1, PRELID3A, DYNLT3, TFB2M, SNRPG, CHMP5, ACSF2, DTWD1, RPL41, CNPY1, NUF2, WNT11, CFI, CEMIP2, ACAT1, ALDH1L2, CAPS2, IRS4, COMMD6, SFT2D2, CREM, SNX10, HSD17B8, CKS2, ATF5, SELENOP, BTBD9, PSMG4, SPSB3, LOC102724183, IGF2R, ATG2A, TRMT10C, TRIM7, CLMB, HLA-DMB, COPS4, MYC, INO80D, PAQR8, MDP1, JKAMP, ATP6V0D1, HOXA13, RHPN1, PHF5A, DYNC1H1, PAG1, NOG, NMU, UBN2, LCOR, GPALPP1, EMP3, PURB, TOMM5, TMEM116, CAMKK1, C1orf53, BTN2A2, GALK1, DEMA1, ZDHHC12, MT1F, UBE2T, ENTPD7, ETNPPL, CAMLG, SULT1C4, DUSP6, HAT1, PIGF, NME1, COMMD10, NXPH2, SLC35F6, INSYN1, TRMT11, PTPRG, RPL31, DOHH, AK6, CASKIN1, TMEM126A, CHCHD1, KLHDC8B, KRT222, RAB28, SLC5A3, COXFA4L3, COL21A1, XRCC4, CTSD, H2AC13, ZNF32, MLXIPL, MZT2A, MRPL24, NPPB, TRPC1, MTRF1, NBPF1, CACNB4, ERBB3, POLR1H, NRBP2, SNCG, EID3, NIPSNAP3A, GNS, RRAS, UQCRH, IFI44L, DDIT4, DRAM2, RLIG1, GNL3, MRPL47, MKI67, CA7, ADCY7, TMEM256, ZNF724, PKDCC, ASS1, POMK, EP400, TSTD1, PSMA3, EFNA3, TRIM65, MMADHC, TPRKB, PPA2, ANKRD52, ATP5PO, GNAZ, SCML1, SOSTDC1, TEX30, TMEM201, NUDT6, SLC38A12, AJUBA, PRIM1, ATP2B1, ZNF711, HDIP1, PHF21B, CDK18, TCEA2, TGDS, ZNF684, TSPAN12, IFITM1, ONECUT2, MT1X, CALCB, KLHL14, LSM3, TXNDC17, RHBDL1, THBS1, ETV1, TAGLN, UBA3, ZFX, CMC2, DRD4, NDUFS4, PRIMPOL, TMEM266, ANKHD1-EIF4EBP3, ENC1, PLGRKT, SLC16A14, ARL4D, MSRA, ZNF703, SARNP, TEFM, DPM3, ITGAV, GALR2, CDKL2, SAMD13, RIDA, GNB3, BMPR2, UQCRQ, CGREF1, PIERCE2, PDE9A, NSMCE4A, TSLIG1, RPS27L, EMC2, CSRP2, MIX23, PAM16, CARD19, TSPO, ZZEF1, LMTK2, DHRS3, SMN1, ZFP41, LOC102724250, CTNS, CCNB1IP1, TAX1BP3, SETD1B, MYL5, C19orf73, MND1, RERG, CACNB1, GBE1, SEC16A, ATP5ME, HLA-DPA1, GCSH, EPCAM, IMMP1L, MYO10, MICU3, TXN, ATP5F1E, TP73, CRYZ, TVP23C, ANKRD46, SUB1, SLC48A1, SNX4
Column: 41597_2024_3465_MOESM2_ESM.xlsx-HEK_OverVsSub-GeneName

Genes (851): SQSTM1, RUNX1, DUSP4, ACADS, GAN, NMI, THSD4, DIO2, SYNE2, AP1M2, H2BC14, NOTCH2, CEMIP2, GFPT1, PHACTR2, PEG10, GADD45A, EPHB2, H3C1, H4C11, SACK1G, PCBD2, ENO3, ALPP, H2BC9, EID1, FAM13B, JPH2, GCA, FXYD6, INSL4, LAMB3, SLC16A14, EID3, LPP, RHOV, PFKFB2, MVK, SH2D4A, ARHGAP23, ARG2, NR1D2, SAMD11, SLC5A3, CACNA1G, SPTSSB, NR2F2, UBR4, RPL31, SLC43A3, TMEM74B, ZBTB37, ZNF37A, ENOX2, SIVA1, XRCC4, TACC2, ABRACL, KIRREL1, MACROD1, H3C7, LATS2, AHNAK, AGO2, ISLR, ADRA2C, MPP7, RET, SULF1, H3C4, AS3MT, IGFBP5, CHAMP1, PLK2, OSGEPL1, H2BC11, PPP4C, S100A9, PLAAT4, MFSD2A, ZNF22, ALDH3A2, CRIM1, AHRR, CCL5, MYEOV, FLNC, ANKRD18B, NOTCH3, HEG1, SPTAN1, RDM1, FAM131C, RPS27, COA1, C4A, EPPK1, SMO, EGR1, ZFHX3, TYMP, MGST3, LOC728392, FBXO4, IFT57, FOXO1, POU4F2, GPR162, GUCY1B1, VASH2, GDA, PTGER4, PNMA6A, SLC67A1, KCTD12, GPC2, LACTB, PAPPA, CLTCL1, ARHGAP29, VDR, FXYD5, PANX2, MYOCD, KIF21B, CSF2RA, GPRC5A, BRPF3, SLF1, MYCBP2, F3, H2AC25, CAV1, MAPT, SLC1A1, CREB5, CMKLR2, C6orf120, ZIC2, NPAS2, OXLD1, CDKL5, MN1, HILPDA, CDKN2B, DGKH, CREBBP, MME, MYPN, TLE6, H4C4, FAAH2, IFIT3, MET, SVEP1, TIMP3, NMRK1, STAC2, SERPINE2, FGG, IFI27L2, SETX, UBL5, MDK, IGFBP2, TKFC, H1-5, OASL, IFITM1, CENPQ, NPY4R, SLIRP, ITPRIPL1, RAB20, H2AC14, PARD6G, NDNF, NRN1, FADS2, LRRC10B, LINGO1, ZDHHC11, ELK4, EPHA5, SREBF1, USF3, BCL2, CCNC, ANO2, ZXDB, WNT7B, PLPPR3, IFIT1, COX7C, ENHO, ARC, H3C3, H2AC12, PRRX2, KISS1R, FLNA, DDI2, MTLN, CD44, ADGRG3, ST3GAL5, CCDC167, EFNA3, MYLIP, OLR1, GAREM1, CNN3, PHC3, SCOC, DHRS2, RASL10B, CCPG1, ANKLE1, TLE2, RGS14, SAMD4A, LMO1, CLDN7, H4C9, ITGB8, JUNB, CHMP5, ALPK2, TSPAN33, GBP1, GSTM4, MYOF, GRIN1, TRIM16, H1-0, MATN3, CFD, BRSK2, H3C12, CACNA2D2, EGFR, ENO2, CYP1B1, PC, TFPI2, H4C3, TUNAR, ADRB2, IL6, FCER1G, SF3B6, BNIP3, RPL34, MAP7D3, PFKFB4, PPP2R2B, S100A10, MAGEH1, FGF2, UTRN, LOC101060212, ROR1, FKBP7, EFNA1, NR4A1, ALDH3A1, ADAMTS12, RIPPLY2, ARHGAP22, TMEM54, ISYNA1, H4C12, H2AC20, PALD1, GLI2, FAM221A, VSTM2L, CIMAP1B, TMEM135, TAS2R3, CLIP3, DTX3L, GAS6, NELL2, OSR2, CAVIN1, TPPP3, TFE3, CCN2, ELF3, EVA1A, AMOTL2, TSPAN8, NAT14, ANTXR1, WWC1, IGFBP3, DSEL, CHST8, H1-4, CMC2, AIFM2, ADGRA2, MID1IP1, ASS1, PIEZO2, REEP6, ATP5MJ, TAB3, AMIGO2, SACS, NPRL2, SCARA3, EFR3A, JUN, FOSL2, THSD7A, CPA4, MAN1A2, KCTD7, FEZ1, RICTOR, PALS1, H2AC8, TMEM256, ARHGAP42, CYP1A1, SUSD2, H1-2, SNN, IL1RAP, ZNF92, THBS1, TLX2, HEY1, INSIG1, SPINK6, ISG15, TNFRSF21, CPLANE1, CORO1A, CYP19A1, RAC3, TNFRSF12A, SYT12, CPEB2, ELOVL2, PGF, H4C5, PNPLA3, FSD1, ATP5F1E, RDH10, SCD, IFIT2, EHD2, INTS13, USP9X, NMU, BMP6, CNTNAP2, SYT4, BCLAF3, KRT80, CEP350, MMP28, C3orf18, H2AC6, SDR16C5, S100A8, MDP1, MAFF, SCN9A, REV3L, CERS4, LBH, H3C11, FKBP2, CEP15, SPINK5, RPS3A, ADGRB2, BCL11A, MAP2K6, CITED2, IL7R, RGS4, MAD2L1, KCNG1, PLCH2, CFI, COL12A1, CIBAR1, MBP, LPAR3, FAT1, COMMD3, PIERCE2, BIRC3, PARVA, NPR3, SAFB2, CAV2, LAMA1, DNAJC12, RNF182, CALM2, CCDC3, ASPH, STEAP4, RPS29, PHLDA2, ANKRD33B, NUDT18, NME4, NFE2, F2R, SPINK4, NYAP2, TNFAIP2, CAMKV, FOXC2, PDLIM3, DCN, NRSN1, RTN4RL2, SPA17, LAMP5, MINDY2, ARL6IP6, TMEM184A, PDZK1, DYNC1H1, KCNH1, CTSV, RPA3, NOTCH1, ANXA8, CHD2, SLC7A11, VGF, GAREM2, MTCL1, C1R, TIMM8B, QSER1, ABHD4, NTS, IGF2, PRAP1, NEFL, EMP1, RASSF4, TUFT1, TMSB15B, TJP3, MYH9, KCNN1, NME3, TEAD1, TSPAN18, FKBP1B, ZNHIT6, DLK1, NUAK2, H2BC3, HRCT1, CENPK, H3C6, DHX58, SMG1, SMIM19, JAM2, DST, MITF, NFAT5, TSPAN15, IFI6, LRRIQ3, HDHD3, SACK1H, C1QL4, CRTC1, DNAH14, HYCC1, EMILIN3, SRXN1, H3C13, H2AC13, MDFI, LRRK1, CGREF1, ISG20, JPH1, TMEFF1, HOXD11, H2BC5, GPM6B, H2BC26, SAMTOR, SH2D2A, IER2, PPP1R35, TMC6, KMT2D, LRRC58, SELENOK, KAZN, TNFSF10, CRYAB, THY1, SLC6A15, PDK1, COX7B, TCIRG1, TMEM141, SELENOW, GALNT18, ST3GAL1, BOLA1, VGLL3, CSRNP3, SYNJ2, COTL1, MAGEA2, RAB6B, AMN1, PXDC1, RPL22L1, HS3ST2, AHR, DHRS3, FSTL1, BACH2, NTN4, ONECUT2, ABCG1, TSPAN7, LNPEP, PFN2, NDRG1, AGR2, ASCL1, KRT17, NCEH1, BDH2, IFIT5, TBX1, AKAP13, UTP20, RPL39, LRRC20, ZSCAN31, CYB5A, H3C2, RPL41, H2AC15, GSTA4, TRIM5, SEL1L3, MYO9A, TMEM14A, ASIC4, KAT6B, FOSL1, TFRC, RCOR2, SAA1, SS18L2, RPL17-C18orf32, ALDOC, SFRP1, H4C13, FAM241B, H2AC11, GREB1L, COL18A1, ITIH4, NPIPB4, ANXA8L1, MYO10, TMEM52B, FGA, LIFR, SPTSSA, OSGIN1, PRICKLE1, SACK1A, SLC18A3, TMEM107, NKTR, MTHFD2L, TP53I11, SOCS3, TOGARAM2, H2AC4, CHRND, EPHA8, ZNF730, CHRNA9, SMIM30, LSR, RUMY4, RPRM, MAP3K14, GATM, HES6, CPVL, ACYP1, HPCAL4, SRGAP1, CCL2, RGS20, P3H2, CHML, EPGN, TNNI3, ELMO1, TIPARP, INO80D, IMMP1L, WNT5A, VIP, GPATCH4, PCDH7, HNRNPU, FOS, MACF1, HMOX1, IGFBP4, MCRIP1, ZBTB38, TMEM119, TNRC6B, RBP1, GPX1, RAB26, CDK6, CCND3, MGAT3, FHIP1A, IFI44, SIM2, IGF2BP1, GCLM, STARD3NL, RNF175, HTR1D, PROSER2, TMEM131, LCOR, PDZD7, RAB3A, NDUFB1, HMX1, ATP5MK, MEOX1, EFEMP1, MAP2K3, ZYX, ST6GALNAC6, CCDC74A, GLDC, ABL2, LOC102724560, IFT27, LDB2, NR3C1, HMMR, MYO5A, SHISAL1, NQO1, HOXD13, LGR5, PPM1H, ABCC2, EDN1, H3C8, FSTL4, LMO3, H1-3, GRAMD2B, TMSB15A, WRAP73, PLEC, RNF213, ERRFI1, SERTAD2, FTL, JAKMIP1, CALCB, C12orf75, CFB, SERPINE1, ERCC6, RAMP1, SCD5, BHLHE40, SCUBE1, TDRP, C4B, GALNT16, HOXD8, CDC42EP1, HERC2, TMOD3, TXNRD1, PAWR, SULT2B1, GLIS1, C11orf86, ITPR2, GDF15, RPL9, ACSF2, ZBTB20, SLC33A2, BRD10, SLAIN1, NEDD9, SLC66A3, IGF2BP2, PLAC8, ABCC3, SLC2A6, ITGAV, ANXA3, RPS7, DDX60, IL18, DLL3, NME1-NME2, STEAP1, HAUS1, SYDE2, WNK1, TPM1, AKAP9, CD70, MRAP2, UBASH3B, DPM3, KIT, CC2D2A, NDUFB3, HRH3, ITPR1, ATXN7L2, NPTX2, IQGAP1, LONRF3, CLGN, KMT2A, SDHAF3, TCEAL9, C8orf88, PDE2A, PIR, GCLC, DIPK1B, H2BC13, PRSS56, COXFA4, PDK4, SELENOP, CGRRF1, H4C2, KCNQ2, TMEM126B, EP300, ARHGAP18, SNCB, H2AC16, HIVEP1, TMEM121, MLF1, H2AC19, RASAL2, CATSPERZ, NEXN, TZMP1, MICAL2, ZNF296, BNIP3L, UNKL, COL26A1, VPS13D, FJX1, PCLO, NOG, H3C10, NIBAN1, CCDC169, AJUBA, PLCXD3, SLFN12, JAG1, HES1, ITGB3BP, CRABP1, CCN1, GLIPR2, PALLD, TET3, SLC29A4, YBX2, SNRPG, NFE2L3, PXN, H2AC17, RASSF2, NUAK1, FREM1, MED13, BAD, SDHAF4, FERMT1, ZNF460, FTH1, FOXF2, HEATR1, TGFBR3, PIMREG, MFAP5, UBN2, TTC8, PFDN4, RPP40, ANXA2, BCHE, HSPB8, TMT1A, SLX1A, RRAGD, SPATA25, S100P, UNC5A, NT5M, RND2, RANBP2, SLC39A10, NTRK1, GNG12, ULBP3, LOC102723728, POLR2K, TMEM184B, MED31, SNTA1, MYBL1, GPR85
Column: 41597_2024_3465_MOESM3_ESM.xlsx-Table_2_SHSY5Y_OverVsSub-GeneName

Genes (1576): FLNB, GRSF1, PTS, RBBP7, TBC1D8B, XPO4, TSEN34, DDX17, IARS1, KIF11, HNRNPAB, BZW1, CSNK1G3, NDUFA3, TOR1AIP1, SEC63, GMPPA, ATP5MJ, ARHGEF12, TUBB4A, ACTR10, SAMHD1, GLT8D1, EIF3I, ST6GALNAC3, TRMT10C, TMEM109, CHST14, CSTB, EIF1AX, RPS28, ACTN1, USO1, SAR1A, DNAJB1, ERP29, RARS2, SNAP29, AGO3, MYO1C, RPA3, BUB1B, ALG12, DCTN3, TXNRD1, RRP12, ACOT9, BCLAF1, HK2, RPL10, MCUB, RPN1, HNRNPU, SF3B1, DHX9, PSMD1, HSPA4, TARS1, MIA3, QPCTL, DNAJB12, MCU, PFDN6, BCAP31, SRGAP2, SFXN4, PRIM1, CDC45, AKAP12, MYO1D, NUDC, IGF2BP2, STRAP, KDM1A, STON2, EDC4, CTPS1, CLNS1A, CDS2, MYBBP1A, NDUFS7, CHAF1B, CAPZA1, SUB1, MACF1, DNAJC19, CKMT1B, TRIP13, LRRFIP2, FLNA, NDUFV1, SARM1, EIF4A3, DMAC2, METTL13, QARS1, TIAL1, PPL, HSPA12A, KNTC1, RUVBL2, COPS7B, LMAN1, LRCH1, SPTBN1, POLDIP2, AMIGO1, COQ8B, SAAL1, TRAPPC3, TUBA4A, DNAJC13, AHCY, PDLIM5, NOP58, GLMN, ZNHIT6, ATP6V1H, RPL13, RTF1, LAMP1, H4C1, PSMC2, RBM3, MAP1B, IPO9, BCKDHA, HNRNPK, YIPF5, GALC, RPL35A, PSAT1, TMEM87A, NDUFA10, IDH2, GOLM1, PYGL, PCMT1, NDUFS1, ELP2, ABCF2, ADD3, STK26, SERBP1, MSRA, RPL35, DGKE, S100A9, ARPC1A, PARK7, BUB3, SLC1A5, TRMT2A, SLC35B2, GGCT, UBE3C, RPL32, ELP1, BAG6, WDR77, NUP93, UBR4, PGK1, STT3A, CST4, DNAJC9, QTRT2, TMOD3, CCT2, STAG2, SRRM1, RDH13, RPS3, TRIR, RNF213, RPL9, TANGO6, CNOT1, CCAR1, RTRAF, TRERF1, TBCA, DIRAS2, GTF2B, PDCD5, ACADM, KPRP, LRRC41, MMS19, NDUFA8, ATP5F1A, OLA1, PHB1, ACAT1, YBX3, PSMA3, CLPX, KHSRP, TMEM33, RFC5, PDS5A, ANAPC7, ARL6IP4, APEX1, EEA1, PISD, DDX5, YES1, CALD1, CBX3, RB1, SPTLC1, ARG1, NDUFA13, COMT, MTOR, CHD1L, LARP1, CTNND1, CRCT1, MAP3K7, TRAP1, TECR, SFPQ, POLR2B, PRMT3, GYG1, ATP6V1A, PRMT5, DYNC2H1, JUP, SSB, NDUFS8, GTF3C4, RPS27L, SSR3, IVL, PSMD13, EIF3F, TAF12, RPLP2, CD59, SLC25A10, CIP2A, CCAR2, APMAP, EIF4A1, INPP5K, CDK2, CSRP2, TUBB2A, ANKRD27, ALG6, SCIN, EEF1D, DHX15, VPS52, HADHB, SLC25A1, USF1, PTMA, RPS13, LIMA1, YWHAE, POLD2, ICMT, SNRNP200, KRT4, PPP2CA, PFKP, API5, SRP72, SPRR3, UBAC2, TP53, FLG, COPS6, EIF3A, USP9X, PLBD2, PRKAG1, COPG1, WDR5, TWF1, PPP2R5E, SQOR, HRNR, MYCBP2, TMED4, TXNDC5, PSMD2, NAA15, PWP1, POGLUT3, GEMIN5, LGALS7B, DNAJA2, PFAS, XRCC5, ACADSB, SLC3A2, AP1G1, FASN, ACACA, NUDT21, GMDS, HSD17B12, GOSR1, HNRNPD, TMPO, MON2, ARPC2, ATP11C, NDUFB7, DDA1, PAM16, YBX1, WDR18, AP2S1, AAAS, OAT, EXOSC6, RBM28, ALDH9A1, SH3BGRL2, ABCE1, BOLA2B, G3BP1, TRIM25, NUP133, CHP1, VAPA, KRT1, CCT4, EIF2S3, VDAC2, ARHGEF2, MNAT1, KRT8, PSMC1, EIF3H, MAGOH, GNG12, EFTUD2, TCAF1, NCAM1, BSG, HSD17B4, NACA, NOMO2, KRT18, ZRANB2, SLC25A3, AP1B1, MTREX, EIF6, FUBP3, FKBP4, PYCR2, YWHAZ, SLC39A14, RPL27, ATP2B1, NCLN, GRAMD4, ASH2L, RAB3GAP2, B3GAT3, EBNA1BP2, PSPC1, EIF4B, PSMB4, PRPSAP2, NAP1L1, PCBP2, COMMD4, DSG2, WDR41, KLHL22, SCO2, U2AF2, BAIAP2L1, RPL24, CIAO2B, PRDX1, VDAC1, KRT80, TEX10, TAB3, ERGIC2, MTHFD1L, DNAJC10, ECHDC1, ATP5F1D, LAMC1, COX15, UBAP2L, SEPTIN2, PPP1CA, HNRNPR, SARNP, CSDE1, TMOD2, CDC42BPA, C3, TES, TRIM21, MYO1B, PEX16, MYL6, SND1, NT5DC2, IGBP1, PRKCSH, CUL1, HNRNPF, MRPS23, ATXN2L, LMF2, LBR, CASP14, RDH14, SEC61B, RBM14, MESD, SUCLG1, NCBP2AS2, RPL13A, STEEP1, EIF5AL1, OGFR, DPM1, PEX14, CUL2, LDHB, PCBP1, ARF3, RPS9, CHMP2B, ESYT2, FLOT1, ACTN2, ACTB, KRT2, TNPO3, EMD, MAD2L2, FUBP1, ARHGEF7, STK38L, CDC42BPB, DYNC1I2, RPL23A, PCYT1A, CAD, AP3M1, JMY, ALDH18A1, PSMD8, FLG2, COPS8, MCM7, PRDX6, NONO, CCDC47, NME2, KTN1, RRAS2, SRSF4, PLEC, PAICS, EIF5B, HNRNPC, MPRIP, WDR55, RETREG3, CNTN1, PREB, LETM1, PTPMT1, XPO1, NCAPH, CDKAL1, KRT5, PXMP2, CTNNA1, FANCI, LSM11, DBN1, DYNLL1, EIF2B3, RPL18A, RPTOR, SSR1, PGRMC1, SMC1A, COA3, MYO6, MCCC1, KPNA5, NUP58, EIF2S1, TPP2, NSUN2, GAPVD1, EIF3L, UBE2NL, CACYBP, CHLSN, HAX1, CTSB, ELAVL1, MATR3, CBX5, EPPK1, PSMB7, NDUFS2, SEC24A, PIGT, RPS11, SELENON, ANXA6, ANXA11, SMN2, CTSA, LUC7L2, ZW10, PITPNB, RANBP9, MOB2, CBR1, SF3A1, CKB, DOCK7, A2M, MLEC, MRPS15, SMARCC2, RPS6KA2, CASP3, HSPB1, VAT1, RAB10, NCBP1, AIF1L, DNAJC11, EEF1A1, CAPZB, FARSA, RPL7A, GOLIM4, SLC25A24, ARL8B, EIF4G1, TAB1, APOA1, ADSS2, IPO5, HNRNPH1, ANK3, RPS18, MT-CO2, HNRNPA2B1, MRE11, GSTM3, CDK1, CKAP4, ASPSCR1, RPS19, RPL4, SMC4, GNAS, EEF1A2, MCM2, TARS2, DNM2, DLST, TIMM23, RFTN1, SEPTIN11, TIMM21, MARCKS, UQCC1, SNRPE, SLC5A6, RPS25, LMNB2, XPO7, PSMD12, HSP90AA1, RFC3, NCAPD2, TLN1, PLS3, TUBGCP3, YTHDF2, TUBB, XIAP, DHX16, ZBTB24, GBF1, UQCRQ, EEF2, RAB6B, FDFT1, EPS15, GLB1L2, CORO1C, MCM3, AP2A2, PKP2, ATP5ME, SNU13, STRN4, A1BG, RINT1, SORD, LRBA, AFG2A, MRPS34, SEPTIN9, FGG, IQGAP1, RPLP0, SLC25A22, RPS12, CLTA, PTGES2, SRPK1, MOB4, SACK1H, BSPRY, TUBA1C, PRIM2, ACAD9, LAMB1, MSH2, C1QBP, ATP5PB, COPB1, NUP188, DARS2, AP2B1, RPP30, DSTN, DCTN2, EZR, NUCKS1, HSP90B1, GALNT3, NUP98, FARP1, HNRNPA1, PELP1, CPSF3, SPART, DNAAF5, EPRS1, GNB2, TUBB4B, KRT16, PELO, ILKAP, PURA, PAK4, GNAI1, ADRM1, VPS33B, GNA13, DNAJA3, WDR6, SRP68, GLUD1, TACC3, DSG1, FXR2, NUP85, IST1, LSM14A, BTF3, UCHL1, ABCB10, ELOC, TNRC6B, CD55, PSMA6, GTPBP1, SHMT2, RPS24, CMBL, CCNB2, RMC1, ATP1B1, AGO1, DYNC1LI1, NT5C2, KNL1, HUWE1, TOR1A, HSPA8, ANXA2, SMPD4, SEC23A, GANAB, TIMM50, HNRNPA3, TRIM24, SNRPD2, TGM3, IRS4, GBA1, GSN, DDX46, RPAP3, STAT3, INTS7, BTAF1, FAF2, LRPPRC, VARS1, PFKM, NF1, THG1L, TBK1, EIF2B2, HADHA, AGK, UBA1, SERPINB12, AHSG, UBL4A, SERPINB1, AKT2, SNED1, AP3B1, ERLIN2, HM13, SHTN1, PCM1, PSMA2, SCO1, HDGF, GIGYF2, LYAR, PA2G4, TM9SF2, SKIC2, DDX3X, LARS1, CIAO1, RPS27, RIOK1, NAMPT, KIAA2013, TIMM44, ATP5MG, SSBP1, TOMM5, ENAH, ARPC4, BYSL, AURKA, STAU1, PSMD6, NDUFAF1, CAND1, KRT76, PAF1, SUMO1, HYOU1, CLUH, SPTBN2, ATP2A2, UBE2I, FAU, HSD17B10, IGLL5, DIAPH1, LMNA, TUBB2B, EEF1B2, PDCD6IP, KDELR2, ATP5IF1, PANK4, ANXA7, NDUFB11, WDTC1, DHRS7B, LGALS3BP, AUP1, TPD52L2, YME1L1, SNRPB2, RBM10, EIF2S2, SMC3, TUFM, RPL14, SPRR1B, PPM1B, CNOT7, CPVL, RPS4X, NDC1, VCP, BIRC6, USP7, SACM1L, COXFA4, CHMP4A, NAP1L4, NUBP1, ATP1A1, SKIC3, MRPS27, HDAC6, ARPC5, KPNA2, PKM, ATP6V0A1, KIAA1671, RPL28, SLC2A1, PSMB1, NCAPG, ACTR2, AFG3L2, HLA-A, UQCR10, MOB1B, CDKN2A, SEC61A1, TUBG1, CSE1L, SNRNP70, PSMA1, RPL36, ACBD5, IVNS1ABP, LANCL1, NF2, RPL15, NAPG, GTF3C3, AHNAK, TXLNG, ERH, TPM1, SARS1, GDI2, FGB, TPR, PABPC1, ETF1, ACTR1A, RPL12, NAIP, GAPDHS, DNM1L, RHOT2, NUP88, NSF, ATP1B3, SEPTIN7, LDHA, ZDHHC17, HSPA5, UCK2, EIF5, FIS1, NPM1, GNAI3, RCC2, PPIB, HP, DYNC1H1, NME1, RPS2, MTA2, CCT3, RAB3GAP1, CLASP2, PRDX4, HAUS4, WDR62, RPL18, COMMD7, NPC1, DNAJC8, VIM, EIF4G2, EEF1G, S100A6, PPA1, M6PR, HNRNPH2, CALML5, MYL12B, PHB2, EPB41L2, IGF2R, CEP112, PRDX3, H1-4, TAGLN2, CCDC51, CYFIP2, MCM4, SLC25A13, CERS2, RPL11, SLC25A17, VAMP7, HAUS3, RPS5, FAM20B, KPNA3, PHLDA2, CNP, MMS22L, AGO2, PPP2R2A, NDUFB10, MTFR1L, RPS7, BASP1, TTC27, JCHAIN, CHMP5, ATG9A, CARM1, RPL38, RRBP1, FLII, PSMA7, TTC28, PSMD14, VPS4A, PRPS1, UFD1, PTBP1, SLC16A1, KRT10, RPL17, KIF5B, NMT1, TMBIM6, DNAJC7, AP2M1, OBI1, CSNK2A1, PIK3C3, EEF1E1, SERPINB4, HOMER2, MRPS17, DRG1, SAP130, GCDH, CEP55, DSC1, PTPN1, RANBP2, DYNC1LI2, DDX21, AGPAT5, COX6C, RPS16, RNH1, CUL3, RUVBL1, RPS15A, ARMC6, NCDN, UFL1, DDX6, SPTAN1, RABEP1, VPS50, DMXL1, CNNM3, TELO2, MTFP1, FLOT2, DHX30, PCID2, MSH6, PARL, STUB1, HECTD1, ELOB, IGF2BP3, CLIC4, AKR1B1, ACTN4, YARS1, COPG2, ANAPC1, ATXN10, FOXRED1, TMEM97, FHL1, PFKL, PSMD10, ABCD3, GNA11, OGT, PPIL4, PTPRF, MTARC2, RPL37A, CTBP2, DDOST, SERPINA1, EIF3D, BAG5, STT3B, ETFB, CANT1, EMC4, LGALS3, CFL1, AIFM1, SPAG9, MYH14, CCDC88A, NUP214, KRT19, AFG2B, DDB1, IMMT, PPIA, MYL6B, CANX, KATNA1, RPL26, ANK2, CORO1A, CFL2, TFRC, TCOF1, TBCB, CCT7, MRPL12, PDXDC1, SF3B3, WARS1, RER1, GPS1, MTHFD1, NBAS, PSMC6, PSMD9, MRPL10, RAB1A, DNPEP, SF3A2, ECPAS, S100A11, PRKDC, H2AC20, TUBGCP2, RPA2, LRRC47, E2F7, HBB, RPL31, PSMB2, KRT9, GPI, PSMD3, RACK1, NDUFAF4, EMC10, ATP6V1E1, CS, RPL7, HDAC1, RPN2, RPS10, PPM1F, GART, FADS2, CKAP5, TKT, MYH9, AIP, PTBP2, SNRPB, TIMM29, HACD2, KRT17, COPE, FAR1, CHD5, RBBP4, PGAM5, ZNF207, GNAI2, CDC73, SYMPK, KHDRBS1, ANXA1, MAP1S, TBC1D15, EIPR1, MARS1, LMNB1, EIF1AD, PSMD4, LACRT, TPI1, ABCB7, HOMER1, EPB41, PIP, SRSF1, DDX42, DLD, FOXP4, TAF4, C17orf75, MTARC1, HSPA9, TBL1XR1, RPL10A, GSTK1, MRPS2, RTCA, KRT13, HSPD1, ZNF703, DARS1, KARS1, PSMA5, SLC25A5, KRT77, MASTL, COPRS, NDUFAF3, PDAP1, P4HA1, CAPZA2, DICER1, KRT14, EIF3K, FARSB, ENO1, TMX2, ASCC3, EIF3B, RPL23, CLINT1, PDIA6, RTCB, CORO1B, SNAPIN, CHMP4B, PHF21B, SRRT, NDUFS3, GTF2I, DSP, AMY1A, HAUS5, TF, SUMO3, LPCAT3, RPL22, CAT, NTPCR, PPIL1, MGAT2, KLC2, CAPRIN1, PYCR1, CRNN, LRRC59, MDH2, TSFM, FECH, SET, MIMS1, HAUS6, SRP14, SERPINH1, RPS3A, HNRNPH3, PABPC4, THUMPD3, RPL37, VAPB, DST, LRRC40, PDHB, SEC11A, RPS23, NUBPL, PSMC3, CPNE8, TXN, MEPCE, WNK1, SOAT1, GAPDH, RPA1, SYNCRIP, PTPN23, TALDO1, RFC4, MTCH2, ANXA5, GPX4, VTI1B, SORT1, UBE2Q1, ST13, CCNB1, PGM3, ACAP2, AZGP1, METAP2, TPM3, DPYSL2, HSP90AB1, HSPH1, SPNS1, RNGTT, KRT6A, PSMD7, TUBB6, SLC35F6, CGN, CPSF7, KRT6B, SF3B6, LRRFIP1, CLTC, SCPEP1, NUBP2, VPS29, PFN1, SF3A3, ERCC6L, HELLS, TSR3, RANGAP1, COMMD8, CUL4A, NUP54, VPS26C, PRPF8, DYNLT1, VIRMA, RABGAP1, INF2, NUCLEOLIN, PALD1, TSSC4, NDUFB4, RPSA, ECSIT, WDR11, IPO11, HSPA1B, TOMM70, SLC25A19, CCZ1B, PPM1G, LUC7L3, IPO8, CTNND2, LPCAT1, COPS3, PHGDH, ARL1, CYFIP1, ARF4, PTDSS2, ARCN1, TGM1, CALR, DIABLO, SMIM20, AURKB, PSMA4, SMCHD1, PSMB6, MTR, SLC25A12, ALG1, ABRAXAS2, MYH10, UMPS, ACTR3, SNRPD1, RPL5, EIF3CL, OPA1, RPS6, ANKFY1, TARDBP, ATP5PF, RIF1, S100A7, SNRPD3, RAD21, PCNP, IDH3B, CDC16, STK38, MRPS7, CCT5, IK, POLR2C, TSNAX, SEC22B, EXOC5, NASP, EXOC4, ATP5PO, TTR, XPO5, RPL3, XPOT, XRCC6, CAMK2D, MED27, POMGNT1, ARL6IP1, PRDX2, ALB, PTCD1, PDIA3, ARHGDIA, HDGFL2, RPL27A, DHRS3, GNB1, POLE, PRPF19, AHSA1, MRPS6, UBE2L3, NUP205, TCEAL4, HACD3, HIP1R, GCN1, SERPINA3, LONP2, LUC7L, P4HB, CTTN, RABL6, DENND4A, WDR45, RPL30, TNPO1, HNRNPA0, ATP5F1B, GALNT7, MRPS33, FH, SV2A, RP2, YARS2, RPS14, COQ8A, SLC25A11, TMEM263, CCT8, CSTA, TARBP2, CYC1, PEBP1, PEX5, RTL8C, ACOT13, LEMD3, DDX39A, RELCH, MYO5B, TPM4, RPS8, SDHB, UBR5, NCKAP1, ADSL, ERCC2, TM9SF3, PPP2R1A, SGSM3, ACSL3, ILF3, RPL34, RANBP1, SKP1, IPO4, CDK4, COPA, MCCC2, RAB5C, UBE2M, HTATSF1, IPO7, ROCK1, CAP1, TNPO2, FBXO21, RPL29, UGP2, TAP2, PSMD11, MRTO4, PHKB, UQCRH, AMD1, ORC3, HMGB1, VPS53, LCN1, RALYL, ARPC1B, SYNJ2BP, H2BC21, CLU, ATAD1, UQCRC2, PARP1, IQGAP2, GEMIN4, PTGES3, POLD1, ANXA4, HBA2, MRPS31, ALDH3A2, ATP5MC1, RAB2A, PKP1, PUF60, POLE3, FKBP8, SNX6, NDUFA5, GRWD1, ALDOA, STMN1, LMAN2, GRPEL1, TCP1, MAP2K7, NUP107, MAOA, STIP1, DNAJB11, MTHFD2, NUP210, HNRNPM, TRIM28, YWHAB, FASTKD4, ACLY, MAGED2, RPL21, CPOX, DCTN1, MANBAL, TMTC3, SCAMP3, TBC1D9B, CHMP1A, NARS1, SOD1, MTA1, DIS3, RAP1B, RPL19, RHOT1, ASNS, ABHD12, PSMB5, GABARAPL2, SLFN11, S100A14, DNAJA1, RARS1, SMC2, ZG16B, HTT, YWHAQ, PSMC5, HSPE1, WDR26, NAXE, PYCR3, CCT6A, TXLNA, CHD4, HACL2, S100A8, MCOLN3, DYNLRB2, SLC33A1, SUCLA2, FKBP3, DCXR, NDUFA6, MCM6, HPRT1, IDH3A, BAG2, USP15, PPP6R3, RAB40B, ACTA1, AP3D1, PIK3C2A, WDR1, SPTLC2, COPS2, CIAO2A, YWHAH, DCD, NDUFA9, ARAF, RAI14, ERAP2, HSPA4L, RAD50, IGF2BP1, GLG1, DNAJB6, ATP5F1C, CLPTM1L, PCNA, RPS27A, RAN, SEC23B, EXOC7, RFLNB, CPSF1, SPIN1, MYO18A, MGST3, YWHAG, RCL1, ISCU, DCAF8, RB1CC1, COPB2, USP24, ATIC, THRAP3, SRSF9, TSC2, SOX30, ATAD3A, CLTB, HK1, BRAT1, RPL6, AASS, DCAF10, SLC25A6, PRMT1, DHCR7, VDAC3, SRP9, PSMC4, KPNB1, MCM5, TMEM43, CDHR2
Column: 41597_2024_3465_MOESM8_ESM.xlsx-de_results_cytoplasm-hgnc_symbol; 41597_2024_3465_MOESM9_ESM.xlsx-de_results_nucleus-hgnc_symbol

Paper: PMC11169490
